Paper: PMC9136012
Gene lists read by software from the paper's tables and supplementary files (Rummagene). Names were converted to human gene symbols, whatever the organism studied; row order is not kept.

Column: fpsyt-13-907034.nxml--Symbol
Caption: 2C,F. The top 10 differentially expressed miRNAs, lncRNAs, circRNAs, and mRNAs are presented in **Table 3**  Top 10 differential miRNAs, circRNAs, lncRNAs, and mRNAs between MDD and HCs–MALAT1LINC00504HCG18LINC02503AL590867.1SMIM25CFL1RPS11MT-ATP8ATP2A3PTAFRRmnd5aMICAL2ARHGAP25ATXN2LRPL15
Genes (9): ARHGAP25, ATP2A3, ATXN2L, CFL1, MICAL2, MT-ATP8, PTAFR, RPL15, RPS11
